Source: Rummagene, which extracts columns of genes from supplementary tables. Genes are given as human symbols even where the study used another organism, and not in the table's order.

Genes (1375): A2M A2ML1 AARD ABI3BP ACAN ACKR1 ACKR2 ACP5 ACSL5 ACTA1 ACTA2 ACTG2 ACTL8 ADA2 ADAM12 ADAM9 ADAMDEC1 ADAMTSL4 ADAP1 ADCY2 ADD2 ADGRG2 ADGRL2 ADH1B ADIPOQ ADIRF ADM ADORA1 ADTRP AEBP1 AGR2 AGT AHNAK2 AIF1L AIM2 AK4 AK5 AKR1B15 AKR1C1 AKR1C2 AKR1C3 AKT3 ALCAM ALDH1A1 ALDH1A3 ALDH2 ALDH3B2 ALDOC ALKAL2 ALOX5AP ALPL AMDHD1 AMIGO2 AMY1C ANGPTL4 ANKH ANKRD22 ANO1 ANPEP ANXA1 ANXA3 ANXA8 ANXA8L1 AP1M2 APCDD1 APCDD1L APLP1 APOBEC3A APOBEC3B APOBEC3G APOC1 APOD APOE APOL1 APOL3 APOL6 AQP1 AQP3 AQP5 AREG ARHGAP29 ARHGEF35 ARL9 ARMCX2 ARNT2 ART3 ARTN ASPHD1 ASPN ASS1 ATF7IP2 ATP1B1 ATP2A3 ATP2C2 ATP6V0A4 ATP6V1B1 ATP6V1C2 AZGP1 B3GNT3 B3GNT7 B4GALNT1 B4GALNT3 B4GALNT4 BAIAP2L2 BAMBI BARX1 BARX2 BATF BATF2 BBOX1 BCAM BCL2A1 BCL2L14 BEND7 BEX2 BEX5 BGN BHLHE41 BIK BIRC3 BMAL2 BMP7 BNIPL BOC BPI BRME1 BSPRY BST2 C11orf52 C19orf33 C1QA C1QB C1QC C1QTNF1 C1QTNF3 C1S C1orf116 C1orf21 C2 C3 C4A C4B C5orf46 C6orf141 C6orf15 CA12 CA2 CA8 CA9 CACNG4 CADPS2 CALB2 CALHM6 CALML5 CAMK2N1 CAPN13 CAPN6 CAPS CASP14 CAV1 CAV2 CAVIN3 CBLC CBS CCDC8 CCDC80 CCL13 CCL14 CCL18 CCL19 CCL2 CCL20 CCL21 CCL28 CCL3 CCL4 CCL4L2 CCL5 CCL7 CCL8 CCN1 CCN2 CCN5 CCN6 CCNA1 CCND1 CCNE2 CCR5 CCR7 CD109 CD163L1 CD2 CD24 CD27 CD36 CD37 CD38 CD3D CD3E CD4 CD48 CD52 CD53 CD69 CD7 CD74 CD79A CD79B CD8A CD8B CDC42EP5 CDH11 CDH19 CDH2 CDH3 CDK6 CDKN1C CDKN2A CDKN2B CEACAM1 CEACAM6 CENPV CFB CFD CFI CGREF1 CHI3L1 CHI3L2 CHIT1 CHPT1 CHRDL1 CHRDL2 CHRM3 CIITA CILP CITED4 CKB CKMT1A CKMT1B CLDN1 CLDN10 CLDN3 CLDN4 CLDN6 CLDN7 CLDN8 CLEC4E CLEC7A CLIC3 CLMB CLPSL1 CLU CLUL1 CMBL CMPK2 CNFN CNIH2 CNN1 CNTFR COBL COCH COL10A1 COL11A1 COL11A2 COL12A1 COL14A1 COL16A1 COL17A1 COL1A1 COL1A2 COL22A1 COL2A1 COL3A1 COL4A5 COL5A1 COL5A2 COL6A1 COL6A2 COL6A3 COL7A1 COL8A1 COL8A2 COL9A2 COL9A3 COMP COPZ2 COXFA4L2 COXFA4L3 CP CPA4 CPAMD8 CPE CPNE7 CPXM1 CPXM2 CRABP1 CRABP2 CRACR2B CRHR1 CRIP1 CRISPLD1 CRLF1 CRMP1 CRYAB CSAG1 CSAG2 CSAG3 CSF1 CSF2RB CSF3R CSN3 CSPG4 CSRP2 CST1 CST6 CST7 CSTA CT83 CTAG1A CTAG1B CTSK CTSS CTSV CTSW CTXN1 CX3CL1 CXADR CXCL1 CXCL10 CXCL11 CXCL12 CXCL13 CXCL14 CXCL17 CXCL5 CXCL8 CXCL9 CXCR6 CXorf49 CXorf49B CYB5R2 CYBB CYP1B1 CYP4X1 CYYR1 DAPP1 DBNDD1 DCN DDR2 DDX60 DEFB1 DEMA1 DERL3 DHCR24 DHFR DIO2 DIRAS1 DKK1 DLGAP1 DLX5 DMKN DNER DOK5 DPT DSC2 DSC3 DSG1 DSG2 DSG3 DSP DTNA DUOXA1 DUSP4 DUSP6 ECRG4 EDIL3 EDN1 EDN2 EEF1A2 EFEMP1 EFHD1 EFNA3 EFNA5 EGFL6 EGFR EGLN3 EGR1 EHF ELAPOR1 ELAPOR2 ELF3 ELF5 ELN EMB EMID1 EMILIN1 EMP1 EN1 ENHO ENO2 ENPP2 ENTPD2 ENTREP1 EPB41L3 EPCAM EPHB3 EPHB6 EPHX3 EPHX4 EPS8L1 EPSTI1 ERAP2 ERBB2 ERP27 ESPN ETFB ETNK2 ETV4 ETV7 EVA1C EVI2B EXTL1 EYA2 F13A1 F3 F8A3 FABP4 FABP5 FABP6 FABP7 FADS2 FAM107A FAM180A FAM20A FAM20C FAM3B FAM3D FAM50B FAP FAS FBLN1 FBLN2 FBLN5 FBN1 FBN3 FBP1 FBXL13 FBXL16 FBXO2 FBXO27 FBXO32 FCGBP FCGR1A FCGR2C FCGR3A FDCSP FERMT1 FGF13 FGF7 FGFBP1 FGFBP2 FGFR1 FGFR2 FGFR3 FGL2 FHL1 FHL2 FIBIN FKBP10 FMC1-LUC7L2 FMO1 FMO2 FMO3 FMOD FN1 FNDC1 FNDC10 FOLH1 FOLR1 FOLR2 FOS FOSB FOSL1 FOXA1 FOXC1 FOXC2 FOXI1 FPR3 FRMD3 FRZB FSCN1 FST FSTL1 FUT2 FUT3 FXYD1 FXYD3 FXYD6 FYB1 FZD8 G0S2 GABRE GABRP GAL GALNT14 GAMT GARIN5A GAS6 GASK1A GATA3 GATD3 GBP1 GBP2 GBP3 GBP4 GBP5 GCNT1 GGT1 GGT6 GIMAP5 GIMAP7 GJA1 GJB2 GJB3 GJB5 GLB1L2 GLDC GLYATL2 GMPR GNG4 GNLY GOLT1A GPAT2 GPC1 GPC3 GPC4 GPNMB GPR143 GPR87 GPRC5A GPRC5C GPT GPX3 GRAMD2A GRB14 GREM1 GSDMC GSTA1 GSTM1 GSTM2 GSTM3 GSTO2 GSTT2B GUCY1A1 GZMA GZMB GZMH GZMK H1-2 H2AC18 H2AC19 H2AC25 H2AC6 H2AC8 H2BC11 H2BC12 H2BC12L H2BC21 H3C10 H4C14 H4C8 HACD1 HAPLN3 HBA1 HBA2 HBB HCST HDAC9 HERC5 HERC6 HES4 HEY2 HFE HLA-A HLA-B HLA-DMA HLA-DMB HLA-DOA HLA-DOB HLA-DPA1 HLA-DPB1 HLA-DQA1 HLA-DQA2 HLA-DQB1 HLA-DQB2 HLA-DRA HLA-DRB1 HLA-DRB5 HLA-F HLA-G HORMAD1 HOXA10 HOXA9 HOXC10 HPN HR HRCT1 HSD17B2 HSH2D HSPA1A HSPA2 HSPA4L HSPA6 HSPB1 HSPB6 HSPB8 HTRA1 HTRA3 ICAM1 ID1 ID4 IDO1 IER3 IFI16 IFI27 IFI35 IFI44 IFI44L IFI6 IFIH1 IFIT1 IFIT2 IFIT3 IFITM1 IFITM2 IFITM3 IGF1R IGF2 IGF2BP2 IGF2BP3 IGFBP2 IGFBP3 IGFBP5 IGL IGLL5 IL12RB2 IL17RE IL1R2 IL1RN IL27RA IL2RB IL2RG IL32 IL33 IL34 IL4I1 IL6 IL7R INAVA INHBA INHBB IRAG2 IRF1 IRF6 IRF7 IRF8 IRX1 IRX2 IRX4 ISG15 ISLR ISM1 ITGA11 ITGA3 ITGA6 ITGAL ITGB2 ITGB4 ITGB6 ITGBL1 ITM2A JAG1 JAML JCHAIN KANK4 KCNG1 KCNIP3 KCNK5 KCNN4 KCTD14 KHDRBS3 KIAA1549L KIAA1755 KIF1A KIRREL1 KIT KITLG KLF5 KLHDC7B KLHDC9 KLHL13 KLK1 KLK10 KLK11 KLK14 KLK4 KLK5 KLK6 KLK7 KLK8 KLRG2 KRABD1 KRT14 KRT15 KRT16 KRT17 KRT19 KRT23 KRT4 KRT5 KRT6A KRT6B KRT6C KRT7 KRT8 KRT80 KRT81 KRT86 KRTCAP3 KSR1 KYNU L1CAM LAG3 LAMA3 LAMB3 LAMC2 LAMP3 LARGE2 LBP LCN2 LCP1 LDHB LEMD1 LGALS3BP LGALS7B LGALS9 LGR6 LIF LIFR LILRB4 LIMCH1 LINGO1 LIPE LIPH LMO3 LMO4 LOC102723407 LOC102724971 LOX LOXL4 LPL LRATD1 LRP2 LRRC15 LRRN1 LRRN2 LTB LTF LUM LURAP1L LY6D LY6E LY6K LYN LYNX1 LYPD1 LYPD3 LYPD5 LYPD6B LYZ MAB21L4 MACROH2A2 MAGEA2 MAGEA3 MAGEA4 MAGEA6 MAGED4 MAGED4B MAL2 MALL MANEAL MANSC1 MAOB MAP2 MAPK10 MAPK15 MAPK8IP2 MARCO MATN2 MATN3 MB MBOAT1 MDFI MDK MELTF MESP1 MEST MET METRN MEX3A MFAP2 MFAP3L MFAP4 MFAP5 MFGE8 MGP MGST1 MIA MLPH MME MMP1 MMP11 MMP12 MMP13 MMP15 MMP2 MMP3 MMP7 MMP9 MNDA MOGAT2 MOXD1 MPEG1 MPZ MRC1 MRC2 MS4A1 MS4A6A MSLN MSMB MT1E MT1G MT1H MT1M MT1X MTCL1 MTSS1 MUC1 MUC15 MUC16 MUC20 MUC5B MUCL1 MX1 MX2 MXRA5 MXRA8 MYB MYBL1 MYBPC1 MYEOV MYH11 MYH14 MYL9 MYLK MZB1 NANOS1 NAPRT NBPF19 NBPF26 NCALD NCCRP1 NCMAP NCOR2 NDRG1 NDRG2 NEBL NECTIN4 NEFH NELL2 NES NETO2 NFASC NFIA NFIB NFIX NGFR NKD2 NKG7 NLRC5 NLRP2 NMU NNMT NOTCH3 NPAS2 NPIPA8 NPNT NPR3 NPTXR NPY1R NQO1 NR4A1 NRN1 NRP2 NRTN NSG1 NT5E NTN4 NTRK2 NUP210 NUPR2 NXPH4 OAS1 OAS2 OAS3 OASL OBP2B OCLN ODAM OGFRL1 OLFM1 OLFM2 OLFM4 OLR1 OR2I1 ORM1 ORM2 OSMR OSR1 OSR2 P2RX5 P3H2 P3H3 PADI2 PALLD PALM PALMD PAPSS2 PARP14 PAX6 PCDH18 PCDHB2 PCOLCE2 PCP4 PCP4L1 PCSK1N PCSK6 PDE4B PDE9A PDGFC PDGFRA PDK4 PDLIM3 PDLIM4 PDPN PDZK1IP1 PEG10 PEG3 PERP PFN2 PGBD5 PGGHG PHGDH PHLDA1 PHLDA2 PHLDA3 PHYHD1 PI15 PI3 PIGR PIGY PIK3R1 PIP PITX1 PKDCC PKP1 PKP2 PLA2G2A PLA2G2D PLA2G4A PLAAT3 PLAAT4 PLAC8 PLAGL1 PLAT PLCB1 PLEK PLEKHA4 PLEKHA6 PLEKHB1 PLEKHF1 PLEKHG6 PLEKHS1 PLIN1 PLOD2 PLPP4 PLXDC2 PMP22 PNMA8A PODN PODXL2 PON3 POSTN POU2AF1 POU2F3 PPM1H PPP1R14A PPP1R14C PPP1R1A PPP1R1B PPP2R2C PRAME PRELP PRF1 PRLR PRODH PROM1 PROM2 PROS1 PRR15L PRR36 PRR4 PRRX1 PRRX2 PRSS12 PRSS16 PRSS21 PRSS22 PRSS27 PRSS33 PRSS8 PRTFDC1 PSAT1 PSCA PSMB8 PSMB9 PSORS1C1 PTGDS PTGES PTGS2 PTH2R PTK6 PTN PTPRC PTPRCAP PTPRU PTPRZ1 PTX3 PWP2 PXDN PYCARD PYDC1 PYGL QPCT QPRT RAB25 RAB38 RAB6B RAB7B RABL6 RAC2 RAD51B RAET1L RAMACL RAMP1 RARRES1 RARRES2 RASD1 RASD2 RASGEF1A RASL12 RASSF4 RBP1 RBP4 RBP5 RBP7 RBPMS RCAN1 RCN3 RDH10 REEP6 RERG RFLNA RGL3 RGS1 RGS2 RGS5 RHCG RHEX RHOH RHOV RHPN2 RIC3 RIGI RNASE1 RNF150 RNF152 RNF212 ROBO1 ROPN1 ROPN1B RORC RSAD2 RTN4RL2 RTP4 RYR1 S100A1 S100A14 S100A16 S100A2 S100A4 S100A6 S100A7 S100A8 S100A9 S100B S100P SAA1 SAA2 SAA2-SAA4 SACK1E SAMD9 SAMD9L SASH3 SBSN SBSPON SCARA3 SCD SCD5 SCGB1D2 SCGB2A1 SCGB2A2 SCGB3A1 SCGB3A2 SCHIP1 SCNN1A SCNN1B SCRG1 SCRN1 SCUBE3 SDC1 SDC2 SECTM1 SELENBP1 SELENOP SELL SEMA3C SEPTIN3 SEPTIN4 SERPINA1 SERPINA3 SERPINA5 SERPINB2 SERPINB5 SERPINB7 SERPINE1 SERPINE2 SERTAD4 SEZ6L2 SFN SFRP1 SFRP2 SFRP4 SGCE SH3BGR SHC4 SIK1 SIM2 SIX1 SIX2 SIX3 SLAIN1 SLAMF7 SLAMF8 SLC12A2 SLC15A1 SLC16A3 SLC26A2 SLC27A6 SLC29A1 SLC2A1 SLC34A2 SLC38A3 SLC38A5 SLC40A1 SLC4A11 SLC5A1 SLC5A6 SLC6A14 SLC6A15 SLC7A5 SLFN13 SLPI SMARCA1 SMIM22 SMKR1 SMN2 SMOC1 SMOC2 SNAI2 SNCG SNORC SNRPN SNURF SNX22 SOD2 SOD3 SORBS1 SORBS2 SOSTDC1 SOX10 SOX11 SOX8 SPARC SPATC1L SPDEF SPEG SPHK1 SPIB SPNS2 SPOCK1 SPOCK2 SPON1 SPON2 SPP1 SPRR1B SRCAP SRGN SRPX SSPN ST6GAL1 ST6GALNAC2 ST6GALNAC5 STAC STAC2 STAT1 STEAP4 STK38L SULF1 SULF2 SULT2B1 SUSD2 SUSD4 SYCP2 SYNE4 SYNM SYT12 SYT8 TACSTD2 TAFA3 TAGLN TAP1 TAP2 TBC1D3L TBX1 TBX3 TC2N TCEA3 TCIM TCN1 TDO2 TDRD12 TENT5C TF TFCP2L1 TFF3 TFPI2 TGFB2 TGFBI TGFBR3 THBS1 THBS2 THBS4 TIGIT TIMP3 TINCR TJP3 TLE2 TLX1 TM4SF1 TM4SF18 TMC5 TMEM108 TMEM119 TMEM139 TMEM158 TMEM176A TMEM176B TMEM40 TMEM45A TMEM71 TMEM98 TMPRSS2 TMPRSS3 TMSB15A TMSB15B TNC TNF TNFAIP2 TNFRSF11B TNFRSF17 TNFRSF18 TNFSF10 TNFSF13B TNNI2 TNNT1 TNNT2 TNS4 TP53 TPD52L1 TPM2 TPPP3 TPSAB1 TPSB2 TRAF3IP3 TRIM2 TRIM22 TRIM29 TRO TRPS1 TRPV4 TRPV6 TSPAN1 TSPAN2 TSPAN8 TSPOAP1 TSPYL5 TTC39A TTYH1 TUBA4A TUBB2B TUBB3 TUSC3 TYMP UBD UBE2L6 UCHL1 UGT8 UPK3BL1 VASN VAV3 VCAM1 VCAN VGLL1 VSIG4 VSNL1 VTCN1 VXN WARS1 WFDC1 WFDC2 WIF1 WLS WNK2 WNT11 WNT5B WNT6 WNT7B XAF1 XAGE2 XDH XG XYLT1 YBX2 ZACN ZBP1 ZBTB10 ZDHHC2 ZFP57 ZG16B ZIC1 ZNF521 ZNF626 ZNF711 ZNF750
Column: 41698_2025_959_MOESM2_ESM.xlsx-Table_S1-Unnamed_1

Genes (731): A2M AARD ABI3BP ACAN ACKR1 ACKR2 ACP5 ACSL5 ACTA1 ACTA2 ACTG2 ADA2 ADAM12 ADAM9 ADAMDEC1 ADAMTSL4 ADAP1 ADCY2 ADGRG2 ADH1B ADIPOQ ADORA1 AEBP1 AHNAK2 AIF1L AIM2 ALDH1A1 ALDH1A3 ALDH2 ALOX5AP AMIGO2 ANKH ANKRD22 ANO1 ANPEP ANXA1 ANXA3 APCDD1 APOBEC3A APOBEC3B APOBEC3G APOC1 APOD APOE APOL1 APOL3 APOL6 AQP1 AQP3 AQP5 ARHGAP29 ASPN ATP1B1 ATP2A3 ATP2C2 B3GNT7 BAMBI BATF BATF2 BCAM BCL2A1 BCL2L14 BGN BIRC3 BMAL2 BOC BST2 C11orf52 C1QA C1QB C1QC C1QTNF1 C1QTNF3 C1S C1orf116 C2 C3 C4A C4B C6orf141 CA12 CACNG4 CALB2 CALHM6 CAMK2N1 CAPS CAV1 CAV2 CAVIN3 CCDC8 CCDC80 CCL13 CCL14 CCL18 CCL19 CCL2 CCL21 CCL3 CCL4 CCL4L2 CCL5 CCL7 CCL8 CCN1 CCN2 CCN5 CCR5 CCR7 CD109 CD2 CD27 CD36 CD37 CD38 CD3D CD3E CD4 CD48 CD52 CD53 CD69 CD7 CD74 CD79A CD79B CD8A CD8B CDC42EP5 CDH11 CDH2 CDKN1C CFB CFI CHIT1 CHRDL1 CHRM3 CIITA CILP CKB CLDN1 CLEC4E CLEC7A CLU CLUL1 CMPK2 CNN1 COBL COL10A1 COL11A1 COL11A2 COL12A1 COL14A1 COL17A1 COL1A1 COL1A2 COL2A1 COL3A1 COL4A5 COL5A1 COL5A2 COL6A1 COL6A2 COL6A3 COL7A1 COL8A1 COL8A2 COL9A2 COL9A3 COMP COPZ2 COXFA4L3 CPAMD8 CPE CPXM1 CPXM2 CRISPLD1 CRLF1 CRMP1 CRYAB CSAG1 CSAG3 CSF1 CSF2RB CSF3R CSPG4 CST7 CSTA CTSK CTSS CTSW CX3CL1 CXCL1 CXCL10 CXCL11 CXCL12 CXCL13 CXCL14 CXCL9 CXCR6 CYBB CYP1B1 DAPP1 DBNDD1 DCN DDR2 DDX60 DERL3 DIO2 DLGAP1 DNER DOK5 DPT DSC2 DSG2 DTNA DUSP6 ECRG4 EDIL3 EDN1 EFEMP1 EGFL6 EGFR EGR1 ELAPOR2 ELF5 ELN EMB EMILIN1 EMP1 ENO2 ENPP2 ENTREP1 EPB41L3 EPHB3 EPHX4 EPSTI1 ERAP2 ERBB2 ETNK2 ETV7 EVA1C EVI2B EXTL1 F13A1 F3 FABP4 FAM107A FAM180A FAM20A FAP FAS FBLN1 FBLN2 FBLN5 FBN1 FBN3 FBP1 FBXO32 FCGR1A FCGR2C FCGR3A FDCSP FGF13 FGF7 FGFBP2 FGFR1 FGFR3 FGL2 FHL1 FHL2 FIBIN FKBP10 FMO1 FMO3 FMOD FN1 FNDC1 FOLR2 FOXC2 FPR3 FRMD3 FRZB FST FSTL1 FXYD1 FXYD6 FYB1 G0S2 GAS6 GASK1A GBP1 GBP2 GBP3 GBP4 GBP5 GCNT1 GIMAP5 GIMAP7 GJA1 GNLY GPC1 GPNMB GPRC5A GPX3 GRAMD2A GREM1 GSTA1 GZMA GZMB GZMH GZMK HCST HDAC9 HERC5 HERC6 HFE HLA-A HLA-B HLA-DMA HLA-DMB HLA-DOA HLA-DOB HLA-DPA1 HLA-DPB1 HLA-DQA1 HLA-DQA2 HLA-DQB1 HLA-DQB2 HLA-DRA HLA-DRB1 HLA-DRB5 HLA-F HLA-G HRCT1 HSH2D HSPB6 HSPB8 HTRA1 HTRA3 ICAM1 ID4 IDO1 IFI16 IFI27 IFI35 IFI44 IFI44L IFI6 IFIH1 IFIT1 IFIT2 IFIT3 IFITM1 IFITM2 IFITM3 IGF1R IGF2 IGFBP2 IGFBP5 IGL IGLL5 IL17RE IL1R2 IL1RN IL27RA IL2RB IL2RG IL32 IL4I1 IL6 IL7R INHBA INHBB IRAG2 IRF1 IRF6 IRF7 IRF8 ISG15 ISLR ISM1 ITGA11 ITGA6 ITGAL ITGB2 ITGBL1 ITM2A JAML JCHAIN KANK4 KHDRBS3 KIRREL1 KLHDC7B KLK1 KLK10 KLK11 KLK5 KRT14 KRT17 KRT23 KRT80 KRT81 KRT86 KSR1 KYNU LAG3 LAMB3 LAMC2 LAMP3 LCP1 LEMD1 LGALS3BP LGALS9 LGR6 LIF LILRB4 LIMCH1 LIPH LOC102723407 LOC102724971 LOX LOXL4 LPL LRRC15 LRRN2 LTB LTF LUM LYN LYZ MALL MANSC1 MAP2 MARCO MATN2 MATN3 MBOAT1 MDFI MET MFAP3L MFAP4 MFAP5 MFGE8 MGP MIA MME MMP1 MMP11 MMP13 MMP15 MMP2 MMP3 MMP7 MMP9 MNDA MOXD1 MPEG1 MRC1 MRC2 MS4A1 MS4A6A MTCL1 MTSS1 MUC16 MX1 MX2 MXRA5 MXRA8 MYBL1 MYH11 MYL9 MYLK MZB1 NANOS1 NBPF19 NBPF26 NCALD NCMAP NCOR2 NDRG2 NES NFIB NFIX NGFR NKD2 NKG7 NLRC5 NNMT NPR3 NPTXR NR4A1 NRP2 NT5E NUPR2 OAS1 OAS2 OAS3 OASL OCLN OLR1 OR2I1 OSR1 P2RX5 P3H3 PADI2 PALLD PALM PAPSS2 PARP14 PCDH18 PDGFC PDGFRA PDK4 PDLIM3 PDLIM4 PDPN PGGHG PHLDA1 PHLDA3 PKDCC PLA2G2D PLA2G4A PLAAT4 PLAC8 PLAT PLCB1 PLEK PLEKHF1 PLIN1 PLOD2 PLPP4 PMP22 PNMA8A PODN POSTN POU2AF1 PPP1R14A PRELP PRF1 PROM1 PROS1 PRRX1 PRRX2 PRSS12 PRSS16 PRSS33 PRTFDC1 PSMB8 PSMB9 PTGDS PTGS2 PTN PTPRC PTPRCAP PTPRU PTPRZ1 PXDN PYCARD RAB6B RAC2 RAD51B RARRES1 RARRES2 RASGEF1A RASL12 RASSF4 RBP5 RBP7 RBPMS RCAN1 RCN3 RFLNA RGL3 RGS1 RGS2 RGS5 RHOH RHPN2 RIGI RNASE1 RNF150 RNF152 RNF212 ROBO1 ROPN1 ROPN1B RSAD2 RTN4RL2 RTP4 RYR1 S100A1 S100A4 S100B SAA1 SAA2 SAA2-SAA4 SAMD9 SAMD9L SASH3 SCARA3 SCD5 SCGB3A2 SCRG1 SCRN1 SCUBE3 SDC1 SDC2 SECTM1 SELL SEMA3C SEPTIN4 SERPINA1 SERPINA5 SERPINE1 SERPINE2 SERTAD4 SFRP1 SFRP2 SFRP4 SGCE SH3BGR SHC4 SIX3 SLAMF7 SLAMF8 SLC12A2 SLC15A1 SLC26A2 SLC27A6 SLC29A1 SLC34A2 SLC38A5 SLC40A1 SLC5A1 SLFN13 SMARCA1 SMOC1 SMOC2 SNAI2 SNORC SNX22 SOD2 SOD3 SORBS1 SORBS2 SOX10 SOX8 SPARC SPEG SPIB SPNS2 SPOCK1 SPOCK2 SPON1 SPON2 SPP1 SRCAP SRGN SRPX SSPN ST6GAL1 ST6GALNAC2 ST6GALNAC5 STAT1 STK38L SULF1 SULF2 SUSD2 SYNM TAGLN TAP1 TAP2 TBX3 TCIM TDO2 TENT5C TFPI2 TGFB2 TGFBI TGFBR3 THBS1 THBS2 THBS4 TIGIT TIMP3 TM4SF18 TMEM119 TMEM139 TMEM176A TMEM176B TMEM71 TMEM98 TNC TNF TNFAIP2 TNFRSF17 TNFSF10 TNFSF13B TNS4 TPM2 TPPP3 TPSAB1 TPSB2 TRAF3IP3 TRIM2 TRIM22 TRO TRPS1 TRPV4 TSPAN2 TSPOAP1 TSPYL5 TTYH1 TUBB2B TYMP UBD UBE2L6 VASN VCAM1 VCAN VSIG4 VTCN1 WARS1 WFDC1 WIF1 WLS XAF1 XYLT1 ZBP1 ZBTB10 ZNF521
Column: 41698_2025_959_MOESM4_ESM.xlsx-Table_S3b-gene_name; 41698_2025_959_MOESM5_ESM.xlsx-Table_S4b-gene_name

Paper: PMC12166044
